Paper: PMC3899048
Source: Rummagene, which extracts columns of genes from supplementary tables. Genes are given as human symbols even where the study used another organism, and not in the table's order.

Column: pone.0085591.s010.xlsx-Sheet1-mir137_predicted_targets
Caption: **Table S3**  Overlap between miR137 identified targets and predicted targets for miR-124, -128 and -7 according to TargetScan, MiRanda and Pictar. (XLSX)  Click here for additional data file
Genes (305): AACS ACTBL2 ADGRA3 ADIPOR1 AGO1 AGPAT3 AHCYL1 AJUBA AKT2 ALG12 AMOT ANKRD52 ANO8 API5 APPL2 ARB2A ARG2 ARHGAP42 ARSB ATP8B1 B3GALNT2 BBS2 BCAT1 BEND6 C2CD2 CABLES2 CALCRL CALD1 CALM3 CASP3 CCDC126 CCNG2 CCNI CCNY CD24 CD83 CDC42 CDCA7L CDK6 CERK CHPT1 CILK1 CNN2 CNTNAP2 COBLL1 COL14A1 COL5A1 COQ7 CPA4 CPE CPM CTBP1 CTDSPL CTPS1 CTSF CTSV CXADR CXCL14 CYP1B1 CYP24A1 DBN1 DCLK1 DHFR DNAJC3 DNAL1 DR1 DYNLT3 EDIL3 EDN1 EIF2S3 EIF4B EIF4E3 EIF4EBP2 EIF4G2 ELMOD2 EML1 ENAH ENHO EPHA5 ERBIN ESRRA EXO1 FAM117B FAM149A FAM168A FAM20B FAM81A FARP1 FAT3 FBN2 FBXO32 FNBP1L FOXN3 GALNT1 GLIPR1 GLIPR2 GLO1 GM2A GPAM GPD2 GPR137B GPX7 GRAMD4 GULP1 H6PD HCN2 HELLS HERPUD2 HOXB13 HS3ST3B1 IFT20 IFT56 IL17RD IMPA2 IMPACT INPP4B INPP5A JPH1 KAT2B KCNK2 KCNMB2 KCTD12 KCTD7 KDELR3 KDM5B KIT KLHL5 LAPTM4B LAPTM5 LIMCH1 LMBR1L LMNB1 LMO4 LPGAT1 LRAT LRRC4 LYPLA1 MAGEA3 MANEA MAP2K6 MAP3K20 MAPKAP1 MARCKS MCM6 MED11 MED27 MEST METTL9 MFSD6 MIB1 MICU1 MPC1 MPI MPP1 MRPL18 MSH2 MSI1 MT1X MTDH MTFR1 MTHFD2 MXRA7 MYH10 MYO1C MYO5C NCK2 NEFL NFYC NIN NLGN4X NRAS NRG1 NT5DC2 NTRK3 NUP43 NXPH2 NXT2 OSBPL8 OSGEP OSTM1 PADI4 PAK2 PANK3 PANX2 PAWR PBLD PCGF6 PDGFD PDK3 PDLIM3 PHGDH PHLDB2 PHTF2 PI15 PIGK PLBD1 PLEKHB2 PLK2 PMEPA1 POLR3G POSTN PPARA PPP1R14B PRICKLE1 PRKAR2B PRR11 PTGFRN RAVER2 RBBP9 RBM24 RBM3 RBMS3 REPS2 RMND5A RNF150 RNF157 RNFT2 RPL11 RPL15 RRAGD RRM2B RYK RYR2 SAR1B SCAMP1 SCD5 SCEL SEMA4D SEPTIN3 SERPINA3 SETD7 SFT2D3 SFXN5 SGPL1 SHROOM2 SIK1 SKA2 SLC16A9 SLC1A2 SLC1A5 SLC25A5 SLC35A4 SLC43A2 SLC45A3 SLC4A7 SLC6A8 SLC7A2 SNAPC1 SNN SNRPE SORBS2 SORT1 SOX21 SPCS3 SPHK2 SSR3 ST13 STAC STRA6 STRBP STYX SVIL TBCE TCF3 TCFL5 TCTN3 TENM2 TFCP2L1 TGFB2 TMCO4 TMEM170B TMEM218 TMOD2 TMSB15B TMTC4 TMX1 TNC TNFAIP1 TOX3 TPCN1 TPD52L1 TRIP13 TSLIG3A TSN TSPAN33 TTLL12 TULP3 TXNDC17 UBXN2B UGP2 USF2 USP46 VARS1 VCL VSIG10 VSNL1 VWA5B2 WDR76 WWC2 YBX1 YBX3 ZDHHC1 ZMYND11 ZNF385B ZNF704

Column: pone.0085591.s008.xlsx-Supp_Table_1-Genes
Caption: **Table S1**  Complete list of genes affected by miR-137 mimics transfection. Table lists genes identified in both approaches (RIPSeq and RNASeq), the presence of a miR-137 sites according to TargetScan, MiRanda and Pictar and if the gene was previously characterized as a target in other study.(XLSX)  Click here for additional data file
Genes (1355): AACS AASS ABCC3 ABCC4 ABHD17A ABHD5 ABHD6 ABLIM1 ACACA ACAD10 ACAT2 ACBD7 ACKR3 ACO1 ACO2 ACP4 ACTBL2 ACTG1 ADAM9 ADAMTS15 ADAMTSL2 ADGRA3 ADGRG6 ADGRL3 ADI1 ADIPOR1 AGBL5 AGO1 AGPAT3 AGPAT5 AHCY AHCYL1 AJUBA AK5 AKR1B10 AKT2 ALCAM ALDH4A1 ALDH6A1 ALG12 ALPK2 AMIGO1 AMOT ANK2 ANKH ANKRD1 ANKRD13A ANKRD44 ANKRD52 ANKRD9 ANLN ANO8 ANOS1 ANXA13 APBA1 API5 APOO APPL2 AQP4 ARB2A ARG2 ARHGAP11A ARHGAP11B ARHGAP22 ARHGAP28 ARHGAP42 ARL10 ARL6IP1 ARPC1A ARRDC4 ARSB ASAP2 ASCL1 ASF1B ASPH ASPM ASRGL1 ATAD2 ATAD5 ATG4C ATP11A ATP13A2 ATP1B1 ATP2B1 ATP5F1B ATP5MC1 ATP5MC3 ATP5PB ATP5PD ATP5PO ATP8A2 ATP8B1 ATP9A ATPAF1 ATPSCKMT ATRNL1 AURKA AURKB AXL B3GALNT2 B4GALT6 BAALC BAG2 BAIAP2L1 BBS2 BCAT1 BCL7A BEND5 BEND6 BFSP1 BICC1 BICD2 BIK BIRC5 BLM BLOC1S5 BLOC1S6 BMP4 BMP6 BRCA1 BRI3BP BTBD6 BUB1 BUB1B C1QL4 C2CD2 C5 CABLES2 CADM1 CALCRL CALD1 CALM3 CALU CANX CARS2 CASP3 CASTOR2 CAV1 CBFB CBR4 CBS CBX5 CCDC126 CCDC138 CCDC15 CCDC150 CCDC152 CCDC18 CCDC3 CCDC34 CCDC88A CCL2 CCNA2 CCNB1 CCNB2 CCNE1 CCNE2 CCNF CCNG1 CCNG2 CCNI CCNY CD24 CD302 CD59 CD83 CDAN1 CDC14B CDC20 CDC25A CDC25C CDC42 CDC42BPA CDC42BPG CDC45 CDC6 CDC7 CDCA3 CDCA5 CDCA7 CDCA7L CDCA8 CDH3 CDH5 CDK1 CDK6 CDKN3 CDS1 CDT1 CEBPA CEND1 CENPA CENPE CENPF CENPI CENPK CENPL CENPM CENPN CENPQ CENPU CENPW CEP135 CEP152 CEP192 CEP55 CEP70 CEP72 CEP78 CEP97 CERK CERS6 CFAP58 CHAF1A CHAF1B CHCHD10 CHDH CHI3L2 CHM CHPT1 CHRM3 CHST10 CHTF18 CILK1 CISH CIT CKAP2L CKS2 CLGN CLSPN CMC4 CMTM4 CNEP1R1 CNN2 CNTNAP2 COBLL1 COL11A1 COL14A1 COL17A1 COL25A1 COL4A4 COL4A6 COL5A1 COLGALT2 COQ3 COQ7 COQ9 COTL1 COX20 COX5A COX7B COXFA4 CPA4 CPD CPE CPM CPNE3 CREB3L4 CRISPLD1 CRISPLD2 CSDE1 CSE1L CSF2 CSPG5 CTBP1 CTDSPL CTH CTNNAL1 CTNNBIP1 CTPS1 CTSF CTSH CTSV CTTNBP2 CXADR CXCL14 CXCL6 CYB5R4 CYP1B1 CYP24A1 CYP39A1 DACH1 DAG1 DAPK2 DARS2 DAW1 DBF4 DBN1 DCLK1 DEK DENND11 DENND2C DEPDC1 DEPDC1B DERL3 DEXI DGAT1 DHCR24 DHFR DHFR2 DHRS11 DHRS13 DIAPH1 DIAPH3 DICER1 DIO2 DLG1 DLGAP5 DMRT1 DNA2 DNAH11 DNAJC3 DNAJC9 DNAL1 DONSON DPF3 DR1 DSCC1 DSN1 DTL DYNLT3 DZIP1 E2F1 E2F2 E2F7 E2F8 EBF4 EBP ECHDC1 ECT2 EDIL3 EDN1 EDN2 EDNRB EEF1AKMT2 EEF2K EFEMP1 EFNA2 EGFR EIF2S3 EIF3L EIF4B EIF4E3 EIF4EBP2 EIF4G2 ELF3 ELMOD2 ELOVL1 EML1 EML5 EMP2 ENAH ENHO ENPP1 ENPP4 ENTREP1 EPAS1 EPB41L4B EPHA5 EPOR ERBIN ERCC6L ERLIN2 ERMP1 ESCO2 ESPL1 ESRP1 ESRRA ETFDH ETNK2 EVI2A EXO1 EXOSC8 EZH2 F3 FAABTP FABP6 FABP7 FADS2 FAM111B FAM117B FAM149A FAM168A FAM168B FAM171A1 FAM174A FAM20B FAM20C FAM3C FAM78A FAM81A FANCB FANCD2 FANCE FANCG FANCI FAP FAR1 FARP1 FASTKD1 FAT2 FAT3 FBLN1 FBN2 FBXO25 FBXO32 FBXO48 FBXO5 FCGRT FEN1 FGF9 FGFR2 FGFR3 FH FHDC1 FILIP1 FITM2 FLG FLNA FLRT2 FMO2 FNBP1L FOXM1 FOXN3 FRAT2 FREM2 FSTL1 FTL FUNDC1 FURIN FUT9 G2E3 GAA GABRB1 GALNT1 GALNT11 GALNT13 GALNT17 GAS6 GCAT GCSH GEMIN4 GET1 GFAP GFRA1 GGCT GGH GINS1 GINS2 GINS4 GIPC1 GJB2 GJC1 GK GLDN GLIPR1 GLIPR2 GLO1 GLRB GM2A GMCL1 GMNN GNAZ GNB3 GNPAT GNPTAB GOT1 GP1BB GPAM GPATCH11 GPC6 GPD2 GPLD1 GPM6A GPM6B GPN3 GPR137B GPR137C GPSM2 GPX7 GRAMD4 GRIK1 GRK4 GSTA4 GTF3A GTSE1 GULP1 GXYLT1 GXYLT2 GYG2 H1-1 H1-2 H1-3 H1-4 H1-5 H1-6 H2AC11 H2AC12 H2AC13 H2AC14 H2AC15 H2AC16 H2AC17 H2AC21 H2AC4 H2AC6 H2AC7 H2AC8 H2AX H2AZ1 H2AZ2 H2BC11 H2BC12 H2BC13 H2BC14 H2BC15 H2BC17 H2BC18 H2BC26 H2BC5 H2BC9 H3C1 H3C10 H3C11 H3C12 H3C13 H3C2 H3C3 H3C4 H3C7 H3C8 H4C1 H4C13 H4C16 H4C2 H4C3 H4C4 H4C5 H4C6 H4C8 H6PD HACD1 HACD2 HASPIN HAUS5 HAUS8 HCN2 HELLS HERPUD2 HFE HFM1 HGSNAT HHIPL1 HJURP HMGA2 HMGB2 HMGB3 HMGN1 HMGN2 HMMR HOXA2 HOXA9 HOXB13 HPGD HRCT1 HS3ST3B1 HSDL2 HSPA4L HYKK ICA1L ICMT ID3 IDH3A IER3 IFT20 IFT56 IGFBP5 IGFBP7 IGSF1 IGSF3 IL17RD IL23A ILDR2 IMMP1L IMMP2L IMPA2 IMPACT INCENP ING2 INPP4B INPP5A IQGAP3 IRAK1 ITGAE ITGAV ITGB3BP ITGB4 ITGB8 ITPKB ITPRID2 IVNS1ABP JADE1 JPH1 KAT2B KATNA1 KATNAL2 KBTBD11 KCNAB1 KCNIP3 KCNJ5 KCNK2 KCNMB2 KCTD12 KCTD7 KDELR3 KDM1A KDM5B KIF11 KIF14 KIF15 KIF18A KIF18B KIF1C KIF20A KIF20B KIF22 KIF23 KIF24 KIF2C KIF4A KIF4B KIT KLF15 KLHL13 KLHL24 KLHL5 KNL1 KNTC1 KRT15 LAPTM4B LAPTM5 LARGE2 LCP1 LGR5 LGTN LHFPL6 LHPP LHX2 LIG1 LIMCH1 LIMK2 LIN9 LINGO2 LMBR1L LMNB1 LMNB2 LMO3 LMO4 LMTK2 LOX LOXL1 LOXL4 LPCAT2 LPGAT1 LRAT LRP6 LRR1 LRRC20 LRRC4 LRRC45 LRRC58 LSM11 LYPD6 LYPLA1 MACROH2A2 MAD2L1 MAGEA3 MAN2A1 MANEA MAP2K6 MAP3K20 MAPKAP1 MARCHF3 MARCHF8 MARCKS MARCKSL1 MATN3 MB MBNL3 MBOAT2 MCM10 MCM2 MCM3 MCM4 MCM5 MCM6 MCM7 MCM8 MCOLN3 MDFIC MDH1 MED11 MED27 MEGF9 MEST MET METTL9 MEX3A MEX3D MFSD6 MGAT5 MGP MIB1 MICU1 MITF MKI67 MKKS MLEC MMAB MMD MMP15 MMP24 MND1 MNS1 MORC4 MOV10L1 MOXD1 MPC1 MPC2 MPI MPP1 MRPL11 MRPL18 MRPL42 MRPS25 MSH2 MSI1 MSRB3 MT1X MTARC1 MTARC2 MTBP MTDH MTFP1 MTFR1 MTFR2 MTHFD2 MTMR7 MXRA7 MYB MYBL2 MYCBP MYH10 MYLK MYO19 MYO1C MYO5C MYORG NAA38 NAB1 NACC2 NALF1 NANOS1 NCAPD2 NCAPD3 NCAPG NCAPG2 NCAPH NCK2 NDC1 NDC80 NDRG2 NDRG3 NDST4 NDUFA6 NDUFAF4 NEDD4L NEFL NEIL3 NEK2 NELL2 NEMP2 NEO1 NETO2 NEURL1B NF2 NFIB NFYC NHLRC2 NIBAN1 NIN NKD2 NLGN4X NMU NNMT NNT NOG NRAS NRG1 NRTN NSD2 NT5DC2 NTAN1 NTAQ1 NTN1 NTN4 NTRK3 NUCKS1 NUDT1 NUF2 NUP155 NUP210 NUP43 NUP50 NUP62CL NUSAP1 NXN NXPH2 NXPH4 NXT2 ODC1 OGDHL OGFRL1 OIP5 OLFML2A OPN1SW ORC1 OSBP2 OSBPL1A OSBPL8 OSGEP OSTM1 OTOP1 OXCT1 OXNAD1 OXSR1 P3H3 PADI2 PADI3 PADI4 PAIP2B PAK2 PANK3 PANX2 PARP2 PASK PAWR PBK PBLD PCDH7 PCDHGA5 PCGF6 PCK2 PCLAF PCNA PCNT PCTP PDCD6 PDGFD PDHA1 PDK3 PDLIM3 PDPN PDSS1 PDXP PECR PEG10 PER3 PFAS PFKFB2 PGM5 PGP PHF10 PHF7 PHGDH PHLDB2 PHTF1 PHTF2 PHYH PI15 PIF1 PIGK PIMREG PIPOX PKDCC PKIA PKMYT1 PKN3 PKP2 PLA2G12A PLA2G15 PLBD1 PLCB1 PLCL2 PLEKHB2 PLEKHH1 PLEKHJ1 PLK1 PLK2 PLK4 PLS1 PLXDC2 PMCH PMEPA1 POC1A POGLUT2 POLA1 POLD1 POLD2 POLE POLE2 POLE3 POLQ POLR3G POMK POPDC1 POSTN POU3F4 PPARA PPCDC PPIC PPIP5K1 PPM1E PPP1R14B PPP1R3C PRC1 PRDM11 PREB PRICKLE1 PRIM1 PRIMPOL PRKAR2A PRKAR2B PRKDC PRKG1 PROCA1 PRPF8 PRR11 PRR22 PRSS12 PRSS35 PSAT1 PSMC3IP PSRC1 PTGES2 PTGFRN PTGR1 PTPN14 PTTG1 PURG PXK PXMP2 PXMP4 PYGO1 PYROXD1 RAB11FIP4 RAB31 RAB4A RACGAP1 RAD51 RAD51AP1 RAD54B RADIL RALGAPA2 RALGPS1 RANBP1 RAP2C RARB RAVER2 RBBP8 RBBP9 RBL1 RBM24 RBM3 RBMS3 RBPJ RBPMS2 RCC1 RCN2 RDH10 RDH13 RDM1 RECK RECQL RECQL4 REEP1 RELL1 REPS2 RERG RETREG1 REXO2 RFC2 RFC3 RFC4 RFC5 RFLNB RGS8 RIPOR2 RLBP1 RMND5A RNASEH1 RNASEH2A RNF150 RNF157 RNF4 RNFT2 RPA1 RPA3 RPGRIP1L RPL11 RPL15 RPL22L1 RPL7 RPL9 RPLP0 RPS20 RPS26 RPS6 RPS6KA2 RRAGD RRM1 RRM2 RRM2B RTKN2 RTTN RUMY2 RWDD4 RYK RYR2 S1PR3 SAC3D1 SACK1D SACS SAMD12 SANBR SAR1B SASS6 SCAMP1 SCD SCD5 SCEL SCN1B SCN4B SCNN1A SDC1 SDC2 SDHD SEC23A SEL1L3 SELENOP SEMA3C SEMA4D SEMA6B SEPHS1 SEPTIN3 SERINC2 SERPINA3 SERPINA5 SERTAD4 SESN3 SESTD1 SETD7 SFN SFRP4 SFT2D3 SFXN2 SFXN4 SFXN5 SGCG SGO1 SGO2 SGPL1 SH3PXD2A SHCBP1 SHISA2 SHISAL1 SHROOM2 SIK1 SIK2 SIRPA SKA2 SKA3 SKP2 SLAIN1 SLC12A2 SLC16A10 SLC16A7 SLC16A9 SLC18A2 SLC19A2 SLC1A2 SLC1A5 SLC23A2 SLC25A10 SLC25A15 SLC25A27 SLC25A3 SLC25A40 SLC25A5 SLC26A2 SLC30A3 SLC34A2 SLC35A4 SLC35B4 SLC37A4 SLC38A3 SLC39A6 SLC39A8 SLC39A9 SLC41A1 SLC43A1 SLC43A2 SLC43A3 SLC44A2 SLC45A3 SLC45A4 SLC46A3 SLC47A1 SLC49A4 SLC4A4 SLC4A5 SLC4A7 SLC6A8 SLC7A10 SLC7A2 SLC9A7 SLC9D1 SLCO2A1 SLF1 SMAD9 SMC2 SMC4 SMO SMPDL3B SMTN SMYD2 SNAPC1 SNN SNRPE SNX10 SNX24 SORBS2 SORT1 SOST SOX21 SP6 SPAG5 SPC24 SPC25 SPCS3 SPHK2 SPINT1 SPON1 SPSB4 SRC SREK1IP1 SRPK1 SRRM3 SS18 SSR3 SSX2IP ST13 ST3GAL6 ST6GALNAC2 ST6GALNAC3 STAB1 STAC STARD8 STK40 STON2 STOX1 STRA6 STRBP STRIP2 STXBP6 STYX SULF2 SUMF1 SUV39H2 SVIL SVIP SYCE2 SYCP3 SYNC SYT16 TAF12 TAF5L TAF9B TAFA5 TAGLN TBC1D31 TBCE TBX2 TCF3 TCFL5 TCHP TCTN2 TCTN3 TDG TDRKH TEK TENM2 TENT5B TET3 TEX2 TEX261 TFCP2L1 TGFA TGFB2 TGFB3 TGM4 THAP12 THSD7A TIGD3 TIMELESS TIMP2 TINAGL1 TJP2 TK1 TLCD4 TLL1 TM4SF18 TM6SF1 TMCO4 TMED5 TMEM106C TMEM107 TMEM108 TMEM143 TMEM170B TMEM218 TMEM237 TMEM38A TMEM63B TMEM97 TMEM98 TMOD2 TMPO TMSB15B TMT1A TMTC4 TMX1 TMX4 TNC TNFAIP1 TOMM20 TONSL TOP2A TOP2B TOX3 TP53INP1 TP53INP2 TP73 TPCN1 TPD52L1 TPM1 TPM4 TPRN TPX2 TRAF3 TRAIP TRIAP1 TRIM2 TRIOBP TRIP13 TRMT6 TROAP TRUB1 TSLIG3A TSN TSPAN12 TSPAN13 TSPAN33 TSPAN6 TSSK2 TTC7B TTC9 TTK TTL TTLL12 TTPA TUBA1B TULP3 TWSG1 TXNDC16 TXNDC17 TXNDC5 TXNRD1 TYMS TYRO3 UBA3 UBE2C UBE2T UBE3C UBE4A UBL4A UBLCP1 UBXN2B UGCG UGP2 UGT8 UHRF1 UNC119B UNG UQCRB UQCRC2 UQCRH UQCRHL UROS USF2 USP13 USP46 VARS1 VASH2 VAV3 VCL VEPH1 VKORC1 VMA21 VPS13D VSIG10 VSNL1 VWA5B2 WDHD1 WDR62 WDR76 WNT5B WRAP53 WSB2 WWC2 WWC3 WWP1 XRCC3 YBX1 YBX3 YEATS4 YTHDF3 ZDHHC1 ZDHHC23 ZFYVE21 ZGLP1 ZMAT3 ZMYND11 ZNF185 ZNF385A ZNF385B ZNF395 ZNF423 ZNF443 ZNF664 ZNF704 ZNF774 ZRANB1 ZSCAN23 ZWINT
